Source: Rummagene, which extracts columns of genes from supplementary tables. Genes are given as human symbols even where the study used another organism, and not in the table's order.

Genes (16): CCR5, PTPRC, TCF7, CCR7, CD69, CD8A, CD40LG, CD274, TNF, ITGAM, TOX, CD5, SELL, CXCR3, CD44, NRP1
Column: jitc-13-5-s001.docx-1-Epitope

Paper: PMC12097044
